Source: Rummagene, which extracts columns of genes from supplementary tables. Genes are given as human symbols even where the study used another organism, and not in the table's order.

Genes (89): ACTB, ANAPC11, ANAPC2, ARIH1, ATG7, B2M, BARD1, BRCA1, BRCC3, BTRC, CBL, CDC34, COP1, CUL1, CUL2, CUL3, CUL4A, CUL4B, CUL5, CUL7, CUL9, DDB1, DZIP3, FBXO3, FBXO31, FBXO4, FBXW10, FBXW9, GAPDH, HECW1, HECW2, HERC5, HPRT1, HUWE1, MARCHF5, MDM2, MIB1, MOCS3, MUL1, NAE1, NEDD8, PEDS1, PRKN, RNF123, RNF148, RPLP0, SAE1, SKP1, SKP2, SMURF1, SMURF2, STUB1, SYVN1, TP53, UBA1, UBA2, UBA3, UBA5, UBA6, UBE2A, UBE2B, UBE2C, UBE2D1, UBE2D2, UBE2D3, UBE2E1, UBE2E2, UBE2E3, UBE2G1, UBE2G2, UBE2H, UBE2I, UBE2J1, UBE2J2, UBE2K, UBE2L3, UBE2M, UBE2N, UBE2Q1, UBE2R2, UBE2S, UBE2T, UBE2W, UBE2Z, UBE4B, UBR1, UBR2, VHL, WWP1
Column: Table1.docx-0-Genes_1
Caption: Click here for additional data file

Paper: PMC8646022
